Paper: PMC6713274
Gene lists read by software from the paper's tables and supplementary files (Rummagene). Names were converted to human gene symbols, whatever the organism studied; row order is not kept.

Column: NIHMS1523412-supplement-Supplemental_Tables_S1-S28.xlsx-S0_Labs_Immune_Proteins-Unnamed_3
Caption: full details of clinical laboratory measures, immune proteins and cardiovascular biomarkers are provided in **Table S0**  Table S0. Listing of Clinical Laboratory Measures, Immune Proteins and Cardiovascular BiomarkersTable S1 Demographics and Health Characteristics of the iPOP CohortTable S2. All Health-related Discoveries Throughout the Course of StudyTable S3. Underlying Mechanisms of Glucose DysregulationTable S4. Molecules Associated with the Disposition Index (n=61, samples = 89)Table S5. Disposition Index Correlation Network Metabolite KeyTable S6. Relationship between Shannon and Glucose Metabolism MeasuresTable S7. Multivariate Linear Mixed Effects models (n = 60, samples 660) of Shannon DiversityTable S8. Healthy-Baseline Models: Molecules Associated with Hemoglobin A1C (n = 101, samples 560)Table S9. Healthy-Baseline Models: Pathways Associated with Hemoglobin A1CTable S10. Healthy-Baseline Models: Molecules Associated with Fasting Plasma Glucose (n = 101, samples 563)Table S11. Healthy-Baseline Models: Pathways Associated with Fasting Plasma GlucoseTable S12. Healthy-Baseline Models: Molecules Associated with high sensitivity C-reactive Protein (n = 98, samples 518)Table S13. Healthy-Baseline Models: Pathways Associated with high sensitivity C-reactive ProteinTable S14. Dynamic Models: Molecules Associated with Hemoglobin A1C (n = 94, samples 836)Table S15. Dynamic Models: Pathways Associated with Hemoglobin A1CTable S16. Dynamic Models: Molecules Associated with Fasting Plasma Glucose (n = 94, samples 843)Table S17. Dynamic Models: Pathways Associated with Fasting Plasma GlucoseTable S18. Dynamic Models: Molecules Associated with high sensitivity C-reactive Protein (n = 92, samples 777)Table S19. Dynamic Models: Pathways Associated with high sensitivity C-reactive ProteinTable S20. Steady-State Plasma Glucose (insulin resistance) Prediction ModelsTable S21. Two Hour Oral Glucose Tolerance Test (OGTT) Prediction ModelsTable S22. Pharmacogenomic Variants of Common Medications in Cardiovascular MedicineTable S23. Multiomics Associations with Adjusted Atherosclerotic Cardivascular Disease Risk scoreTable S24. Atherosclerotic Cardiovascular Disease Correlation Network Molecule KeyTable S25. Outliers (95th percentile) at time of lymphoma diagnosisTable S26. Enriched Pathways using Protein Outliers (95th percentile) at time of Lymphoma DiagnosisTable S27. Participant Survey Comments regarding Study Impact on Health HabitsTable S28. Participant-Reported Metabolic Health Discoveries and Behavioral Change
Genes (49): BDNF CCL2 CCL3 CCL4 CCL5 CCL7 CD40LG CSF1 CSF2 CSF3 CXCL8 CXCL9 EGF FASLG FGF2 HGF ICAM1 IFNB1 IFNG IL10 IL13 IL15 IL17A IL17F IL18 IL1A IL1B IL2 IL21 IL22 IL27 IL31 IL4 IL5 IL6 IL7 IL9 KITLG LIF LTA NGF SERPINE1 TGFA TGFB1 TNF TNFSF10 VCAM1 VEGFA VEGFD

Column: NIHMS1523412-supplement-Supplemental_Tables_S1-S28.xlsx-S0_Labs_Immune_Proteins-Unnamed_4
Genes (14): CCL11 CCL2 CCL3 CCL4 CCL5 CCL7 CSF1 CSF2 CXCL1 CXCL10 CXCL8 CXCL9 RETN SERPINE1

Column: NIHMS1523412-supplement-Supplemental_Tables_S1-S28.xlsx-S18_hsCRP_Dynamic_model-Table_S18_Dynamic_Models_Molecules_Associated_with_high_sensitivity_C-reactive_Protein_n_92_samples_777
Genes (57): A2M ALB APOA4 APOD ATP11B B2M B3GALNT1 BDNF C1QB C1R C1S C2 C4A C5 C6 C8G CCL2 CCL4 CCL5 CEP290 CFB CFH CFI CP CPN2 CXCL9 GSN HGF HGFAC HNRNPM HP HPR HSD11B1 ICAM1 IL1A ITIH2 ITIH3 KNG1 LBP LRG1 LUM MAN2B2 MAP4 MSN MST1 NPHP3 OLFM1 ORM1 RBP4 SAA1 SAA2 SAA4 SERPINA3 SERPINC1 SERPINE1 SLFN11 TF

Column: NIHMS1523412-supplement-Supplemental_Tables_S1-S28.xlsx-S20_SSPG_Prediction-Unnamed_12
Genes (10): CHP1 HSCB KY MAP3K19 SHFL SLC16A12 SYT9 TMEM237 TMEM253 UHMK1

Column: NIHMS1523412-supplement-Supplemental_Tables_S1-S28.xlsx-S20_SSPG_Prediction-Unnamed_16
Genes (12): DLGAP1 FAM185A IL1RAP IL26 KY MAP3K19 PGGT1B POC5 SHFL TMEM237 TMEM253 VPS13A

Column: NIHMS1523412-supplement-Supplemental_Tables_S1-S28.xlsx-S21_OGTT_Prediction-Unnamed_10
Genes (10): ALG1L2 CHST3 DDT FBXO40 GPT2 KRT10 RAMP3 RNF214 UNC93B1 WEE2
